Paper: PMC5749299
Gene lists read by software from the paper's tables and supplementary files (Rummagene). Names were converted to human gene symbols, whatever the organism studied; row order is not kept.

Column: JDD2017-8563858.nxml--Batches
Caption: The physical and mechanical properties of the tablets are shown in **Table 3**  Physical and mechanical properties of tabletsF1F2F3F4F5F6F7F8F9
Genes (7): ATP5PF, F2, F3, F5, F7, F8, F9
